Paper: PMC3671288
Gene lists read by software from the paper's tables and supplementary files (Rummagene). Names were converted to human gene symbols, whatever the organism studied; row order is not kept.

Column: fimmu-04-00130.nxml--Synthase
Caption: Production of PGG2 and PGH2 proceeds through the actions of PLA2 and COX-**1**  Eicosanoid synthesis in T cellsPLA2COX-1COX-2PGISPGDSTXASPGESPGFS5-LOXLTC4SLTA4H
Genes (7): PTGIS, LTA4H, PTGES, TBXAS1, AKR1C3, PTGS2, LTC4S
